Gene lists read by software from the paper's tables and supplementary files (Rummagene). Names were converted to human gene symbols, whatever the organism studied; row order is not kept.

Genes (30): BCL6, CCR7, CCR8, CD14, CD163, CD19, CD2, CD3D, CD3E, CD68, CD86, CD8A, CD8B, CTLA4, FCGR3B, FOXP3, FPR1, GZMB, IL10, IRF5, LAG3, MS4A4A, SIGLEC5, STAT1, STAT3, STAT4, STAT5A, STAT5B, STAT6, VSIG4
Column: pgpm-16-551.pdf-4-Gene_Markers

Genes (24): CCR7, CCR8, CD163, CD2, CD3E, CD86, CD8B, CSF1R, FCGR3B, FPR1, GATA3, GZMB, HAVCR2, IL10, IRF5, LAG3, MS4A4A, SIGLEC5, STAT1, STAT4, STAT5B, STAT6, STIM1, TGFB1
Column: pgpm-16-551.nxml--Description

Paper: PMC10244028
